Gene lists read by software from the paper's tables and supplementary files (Rummagene). Names were converted to human gene symbols, whatever the organism studied; row order is not kept.

Genes (10): CD14, CD19, CD4, CD8A, CEACAM8, FCGR3B, IL3RA, NCAM1, PTPRC, XCR1
Column: 12967_2026_9241_MOESM1_ESM.pdf-1-Target

Genes (9): C5AR1, CCL22, CD177, CX3CR1, CXCL13, ENTPD1, PDCD1LG2, SPP1, TIGIT
Column: 12967_2026_9241_MOESM1_ESM.pdf-2-CCR8

Genes (9): AREG, CD207, CLEC4C, IDO1, IL1RN, NCAM1, NLRP3, TCF7, VEGFA
Column: 12967_2026_9241_MOESM1_ESM.pdf-2-FOLR2

Genes (9): AXL, CD5, CLEC9A, CR2, EOMES, FUT4, SIGLEC6, XCL1, ZNF683
Column: 12967_2026_9241_MOESM1_ESM.pdf-2-XCR1

Genes (9): ADRB1, BCL6, CCL21, GATA3, ITGAM, ITGAX, RORC, TBX21, TOX
Column: 12967_2026_9241_MOESM1_ESM.pdf-2-FCER2

Genes (9): C1QA, IFNA1, IFNB1, IFNG, IL17A, MX1, TH, TNF, UCHL1
Column: 12967_2026_9241_MOESM1_ESM.pdf-2-APOE

Paper: PMC13816004
